Gene lists read by software from the paper's tables and supplementary files (Rummagene). Names were converted to human gene symbols, whatever the organism studied; row order is not kept.

Genes (9): CYB5A, HSD17B2, HSD17B1, POR, HSD17B3, HSD17B12, CYP11A1, HSD17B6, HSD17B10
Column: 13148_2023_Article_1530.pdf-5-Gene

Genes (12): CYP11B2, CYP19A1, CYB5A, HSD17B3, POR, HSD17B1, CYP11A1, HSD17B12, HSD17B2, HSD17B10, HSD17B6, CYP21A2
Column: 13148_2023_Article_1530.pdf-7-Gene; 13148_2023_1530_MOESM1_ESM.pdf-23-Gene; 13148_2023_1530_MOESM1_ESM.pdf-24-Gene; 13148_2023_1530_MOESM1_ESM.pdf-25-Gene
Caption: CpG sites located in genes involved in steroid biosynthesis and steroid sulphation or desulphation [**1**]  Additional file 1: Compiled file with all Additional information: Additional Methods describing the definition of “Syndrome” and a stepwise explanation of the DMRcate method for the identification of differentially methylated DNA regions; Additional Tables listing the genes and number of CpG sites investigated for differential methylation between former PICU patients and healthy children, the differentially methylated regions in former PICU patients versus healthy children, the interaction of differential methylation in former PICU patients versus healthy children with sex and age at exposure, and the analyses of differential methylation between former PICU patients who received glucocorticoids during their stay in the PICU versus those who did not; and Additional Figure summarising a speculative interpretation of potential impact of abnormal DNA methylation within steroidogenic genes on corresponding gene expression

Paper: PMC10354984
